Source: Rummagene, which extracts columns of genes from supplementary tables. Genes are given as human symbols even where the study used another organism, and not in the table's order.

Genes (43): AMN1, ATP1A2, C1orf35, CACNA1C, CASQ1, CHI3L1, CRHR2, DOK7, EMG1, FHL3, LRRC23, M6PR, MAN1C1, MCF2L, MED22, MKNK1, MLF2, MRPL24, MRPL49, MRPL51, MTMR11, MYEOV, MYL7, MYOM3, NCAPD2, NDUFS2, NES, NLE1, NRIP2, NTF3, NUAK2, OSBPL2, PAQR6, PARS2, PCSK9, PDCD1, RPS6KA1, SH2D2A, SYT12, UMODL1, ZC3H12A, ZNF496, ZNF595
Column: 12035_2018_995_MOESM1_ESM.docx-0-RefSeq_ID
Caption: expression and regulation of genes in the early stages of neuronal differentiation, we treated NT2D**1**  (DOCX 30 kb)

Genes (45): AMN1, ATP1A2, C1orf35, CACNA1C, CASQ1, CHI3L1, CRHR2, DNAJB8, EHD1, FGD4, LRRC23, M6PR, MAN1C1, MCF2L, MED22, MKNK1, MLF2, MRPL24, MRPL49, MRPL51, MTMR11, MYEOV, MYL7, MYOM3, NCAPD2, NDUFS2, NES, NLE1, NRIP2, NTF3, NUAK2, OSBPL2, PAQR6, PARS2, PCSK9, PDCD1, RPL7A, SERPINH1, SURF2, SYT12, UMODL1, YRDC, ZC3H12A, ZNF496, ZNF595
Column: 12035_2018_995_MOESM1_ESM.docx-0-RefSeq_ID_1
Caption: expression and regulation of genes in the early stages of neuronal differentiation, we treated NT2D**1**  (DOCX 30 kb)

Genes (45): ALX3, ATF3, CACNA1C, CDK5, CORO1B, CRHR2, DNAJB8, EHD1, FGD4, LRRC23, M6PR, MAN1C1, MCF2L, MED22, MKNK1, MLF2, MRPL24, MRPL49, MRPL51, MTMR11, MYEOV, MYL7, MYOM3, NCAPD2, NDUFS2, NES, NLE1, NRIP2, NTF3, NUAK2, OSBPL2, PAQR6, PARS2, PCSK9, PDCD1, RIPK4, SERINC2, STXBP2, SURF2, UBQLN4, UMODL1, YIF1A, YRDC, ZC3H12A, ZNF496
Column: 12035_2018_995_MOESM1_ESM.docx-0-Gene_Symbol
Caption: expression and regulation of genes in the early stages of neuronal differentiation, we treated NT2D**1**  (DOCX 30 kb)

Genes (36): AP2M1, BCL2L14, CA14, CACNA1C, CCDC28B, CISH, DALRD3, DPH2, EXTL1, FAM234B, GCDH, GPRC5D, GPRIN2, GRHL3, GSG1, HCRTR1, HEYL, HHATL, IFFO1, IGFN1, IL16, ING4, IPO13, KCNA1, KCNA5, KCNJ9, KRT80, LDLRAD1, LFNG, LMNA, NHSL3, RSPO1, SH2D2A, SLC6A12, THEM5, TMEM54
Column: 12035_2018_995_MOESM1_ESM.docx-0-ABLIM2
Caption: expression and regulation of genes in the early stages of neuronal differentiation, we treated NT2D**1**  (DOCX 30 kb)

Genes (38): AP2M1, BCL2L14, CA14, CACNA1C, CCDC28B, CISH, DAB2IP, DOK7, EPB41, FAM234B, GCDH, GPRC5D, GPRIN2, GRHL3, GSG1, HCRTR1, HEYL, HHATL, IFFO1, IGFN1, IL16, ING4, IPO13, KCNA1, KCNA5, KCNJ9, KRT80, LDLRAD1, LFNG, LMNA, NHSL3, RSPO1, SH2D2A, SLC32A1, SLC6A12, TCIRG1, THEM5, USF1
Column: 12035_2018_995_MOESM1_ESM.docx-0-ABLIM2_1
Caption: expression and regulation of genes in the early stages of neuronal differentiation, we treated NT2D**1**  (DOCX 30 kb)

Paper: PMC6153716
